Paper: PMC9217948
Source: Rummagene, which extracts columns of genes from supplementary tables. Genes are given as human symbols even where the study used another organism, and not in the table's order.

Column: 41598_2022_Article_14436.nxml--Symbol
Caption: We identified a **2**  Signature genes and their relevance to PCa and/or other cancersCDKN1ADDB1EIF5A2GCDHGK3PKIAA0196LARP4BNAA50 (NAT13)NDUFA9NFATC3NUMBOIP5PFKFB2PLEKHF2RASIP1RNF167SELENBP1SLC45A3SMC4TMEM87AUBXN2BSRSF10 (SFRS13A)C3orf67C14orf169 (NO66)LOC678655 (CD27-AS1)
Genes (21): WASHC5 RNF167 DDB1 SELENBP1 NUMB GK3 EIF5A2 NDUFA9 PLEKHF2 OIP5 PFKFB2 RASIP1 SLC45A3 SMC4 LARP4B CFAP20DC CDKN1A NFATC3 GCDH UBXN2B TMEM87A
